Paper: PMC11811884
Source: Rummagene, which extracts columns of genes from supplementary tables. Genes are given as human symbols even where the study used another organism, and not in the table's order.

Column: CAM4-14-e70634-s001.docx-0-H2AC18
Genes (38): SS18, BCL7B, H3C1, CHTOP, H3C14, SS18L1, INO80, CHD6, BCL7A, CHAF1A, MBD2, KTI12, BCL7C, CHRAC1, BAZ2B, CHD9, SMARCD3, CRAMP1, ACTL6A, BICRA, BICRAL, CHAF1B, SUPT16H, DPF3, H4C16, MXRA8, H4C1, POLE3, BAZ1A, CECR2, BAZ2A, ACTR8, SPINDOC, RSF1, SRCAP, SMARCA1, SPTY2D1, BGLAP

Column: CAM4-14-e70634-s001.docx-0-ARID2
Genes (38): SMARCC1, CHD2, MTA1, SMARCD1, SMARCAD1, RUVBL2, ACTL6B, CBX5, CBX3, CHD4, BRD7, H3-3A, FLII, BAZ1B, SMARCA5, RUVBL1, MTA2, RBBP4, SATB1, HLTF, CHD3, CHD8, BPTF, SUZ12, NCOA1, SMARCD2, H2AX, HELLS, ARID1B, CHD5, RBBP7, PBRM1, ZMYND8, MACROH2A1, ARID1A, SMARCC2, CDT1, GATAD2B

Column: CAM4-14-e70634-s001.docx-0-ACIN1
Genes (38): SSRP1, TP53, PARP1, HDAC1, CREBBP, SMARCA2, ERCC6, SMARCB1, HDAC2, KAT2A, SMARCAL1, SIRT1, SP1, TNFRSF11B, KAT2B, SMARCA4, MMP9, CTNNB1, HMGB1, ESR1, COL1A1, FLNA, ACTB, SMARCE1, KAT5, MBD3, KMT2A, LBR, TNFSF11, CHD1, BRD4, CHD1L, EZH2, EP300, CTCF, TNFRSF11A, TRIM28, ATRX

Column: CAM4-14-e70634-s004.docx-0-MXRA8
Genes (8): INO80, RSF1, CECR2, CHTOP, CREBBP, CHRAC1, CHD6, DPF3

Column: CAM4-14-e70634-s004.docx-0-CHD9
Genes (7): BGLAP, SUPT16H, KAT2A, MBD2, BAZ2B, BAZ2A, SS18

Column: CAM4-14-e70634-s004.docx-0-SMARCA1
Genes (7): SMARCA5, SMARCD3, MBD3, RBBP7, HDAC1, ACIN1, SSRP1

Column: CAM4-14-e70634-s004.docx-0-SMARCD1
Genes (7): SMARCAD1, CDT1, MTA1, KAT5, BRD7, CHD8, BPTF

Column: CAM4-14-e70634-s004.docx-0-FLII
Genes (7): RBBP4, SMARCC2, ARID1B, CHD2, CHD3, SATB1, HDAC2

Column: CAM4-14-e70634-s004.docx-0-NCOA1
Genes (7): MMP9, ATRX, SMARCE1, CHD1, ERCC6, TRIM28, PBRM1

Column: CAM4-14-e70634-s004.docx-0-TNFRSF11B
Genes (7): SMARCA2, KAT2B, KMT2A, CTNNB1, LBR, FLNA, HMGB1

Column: CAM4-14-e70634-s002.docx-0-Unnamed_0
Genes (7): INO80, CHRAC1, ARID1B, HDAC1, ATRX, MBD2, SS18
